Gene lists read by software from the paper's tables and supplementary files (Rummagene). Names were converted to human gene symbols, whatever the organism studied; row order is not kept.

Genes (657): NID1, RAB4A, LAMP2, S100A10, IGSF8, CNDP2, STX12, IST1, PYGB, PPIA, ALB, MYO1C, CFL2, C5, FMNL2, YWHAB, TUBB1, MVB12B, RPS15A, UCHL1, ARPC4, ITGA11, RHOB, PDCD10, RGS20, ARPC5, NCSTN, H1-5, PSMB7, APRT, LIN7C, LAMA4, STX7, DSTN, PPP1CB, FGA, SRI, STARD3NL, TXN, TSPAN14, B2M, ACTA2, CAB39, PSMB2, ARF4, NAT2, CEP55, BAIAP2, TKT, GDI2, LDHA, NAPA, PSMD13, CACNA2D1, TIMP2, SLC39A14, DDTL, SLC44A2, CTSD, PGAM1, B4GAT1, SNX17, ITGA7, LGALS3BP, PYGL, UBA52, PSME2, SAR1A, CEMIP, TSPAN4, CLU, PTTG1IP, TSPAN9, RPL5, DERA, FSCN1, STUB1, HEBP1, GJA1, MARCKS, MEGF10, DNAJC5, RALB, TCP1, GLOD4, PSMC3, PRDX6, DHFR, PSMA3, LUM, PSMA5, CAPNS1, C7, YWHAZ, LAPTM4A, RAB21, PLXNB1, TGFB2, TGM2, MAPRE2, LGALS1, PSMC6, PLPP4, CDC50A, CYBRD1, CCNY, LTF, KRT5, YKT6, PKP2, DCXR, CYRIB, PSMD14, TAGLN, RAP1A, ARFIP1, RAP2C, EIF5A, HAPLN1, CHMP5, RPSA, WDR1, MFSD1, LAMB1, SDCBP, PRDX1, PSMA6, PARK7, BANF1, APOA1, TSPAN6, CPN1, AP2B1, SERINC1, ARHGDIA, ARPC2, TSPAN5, PRPS1, CPNE3, SLC16A4, ANXA3, GANAB, C1QTNF3, PSMD7, DIP2B, SNX3, LAMTOR1, ATP1B1, SHISA4, DDAH1, CLEC11A, HTRA1, OLA1, RAB11B, SDC1, SLC48A1, CD46, MPZL1, FGG, H2AZ2, SPAST, ITGA6, GAPDH, ITGB3, POSTN, HSP90AB1, MITD1, BAX, YWHAH, CAP1, NT5E, ARL15, PARD3, CCT8, GSN, PSMA7, RAB8A, CAPZA2, VPS26A, EVA1B, ITM2B, AKR1B1, EEF1A1, EXT1, PAFAH1B2, RRAS2, EEF2, EHD1, FAM234A, CFH, RPS16, PARVA, BLVRA, AFP, SERPINA7, FLOT1, RPS3, PSMB6, CD5L, FABP5, TUBA1B, SLC16A3, GNG12, BROX, PSMA4, PGK1, STEAP3, ALDH9A1, MMP14, SERPINE1, PDCD6, PSMB1, VPS37B, H2BC3, HRAS, VAMP3, KRT9, CDC42, SNAP23, FN1, AKR1A1, RUVBL1, GPX1, HSPA8, SDC4, COL6A3, S100A16, CYFIP1, RAB5B, ITGA4, PARVB, RPS4X, ACLY, TF, PLAT, PGD, DCBLD2, A2M, VIM, STX6, MMP2, ITGA3, ACTN1, SLC3A2, G6PD, SYNGR2, YWHAQ, PAPPA, ARL3, UBE2L3, IGLL5, RAB6A, ANXA6, SLC7A1, CBR1, MYCBPAP, RPL18, VCAN, ANXA2, PSMA1, F5, TAGLN2, ANXA7, ALDH1L1, NANS, SLC2A1, SERINC3, KRT14, ILK, UBE2V1, PPA1, PLS3, SRM, NME1, KRT6A, RAB10, TLN1, THY1, FHL2, CCT2, GPRC5A, ATP1A1, TUBA4A, KRT2, MSN, PSMA2, MET, TGFBI, SLC7A5, JUP, SLC39A10, ATP2B4, RHOC, PSMC2, PXDN, F10, RNH1, CTNNB1, RAN, FLNA, PPP2R1A, VAT1, DNASE1L1, ATP8B1, HSP90AA1, RAB5C, SRC, COTL1, CD59, ITGA2, LAMC1, ACO1, RAP1B, ARF1, RAB8B, DPYSL2, COL6A1, SERINC5, RAB1B, RAB35, MOB1A, AHCY, CHMP4B, RPS8, PSMC5, SLC39A1, EEF1G, SLC16A1, ADAM10, CLDN1, CCDC80, RPS5, EPHB2, TTYH3, FAS, ASXL2, MVP, ADAM9, CD63, NIBAN2, ITGB5, CAPZA1, PTP4A1, PRDX2, VTA1, F2, ATP6V0D1, FGB, MYOF, VAMP2, RAP2B, PLOD1, ENO1, TNFRSF10D, BSG, NUTF2, GNAQ, CSRP1, RPS3A, RAB5A, CMTM6, TFRC, CTNNA1, FLOT2, NCKAP1, ITIH3, RAB22A, RAB9A, PACSIN3, TUBB4B, KRAS, PRDX5, CLTC, ACTN4, ARL8B, UBE2M, ATIC, F13A1, ADK, STXBP3, ITGAV, GSTM2, SLC29A1, NCS1, YWHAE, CD81, RPL12, COL6A2, CCT3, EXT2, ANXA11, PFN1, PLG, VCL, LAMP1, WNT5B, GPI, PVR, ALCAM, PSAT1, RPS12, TMEM50A, NINJ1, RTN4, KRT10, CLIC1, FBLN1, TUBB, ITIH2, ATXN2, C9, CD82, SLC44A1, PLSCR3, CHMP1A, CAV1, AMY2A, SYT1, CHMP6, GNAI2, PSME1, CFB, ITGA5, LAMTOR3, MVB12A, H2AX, S100A13, KRT1, UBE2N, MYL6, GNA13, PEF1, QSOX1, TPT1, ALDOA, INPP5A, CD109, EZR, RHOA, SCAMP3, RHOG, AGTRAP, ACP2, CAND1, ATP6V0A1, PPIB, LOXL2, RPLP2, HP1BP3, HLA-C, LDHB, JCHAIN, RFTN1, MFGE8, RAB34, GSTA5, GALK1, SFRP1, CD9, PPP1CA, GNB2, CTNND1, PSMD6, TSPAN10, NQO1, PKM, NME2, H2BC13, RDX, GNB1, ARPC3, ATP6V0C, CEMIP2, PEBP1, MACROH2A1, CHMP3, SCARB2, PSMB4, EDIL3, PLSCR1, PEAK1, PIP4P2, RPLP0, HSPB1, CD276, ELOB, CP, CRIM1, ASS1, VCP, RPS18, MYL12A, TNFRSF10B, RRAGA, ARF6, EIF4A1, LIMS1, RAB2A, FAP, ATP1B3, RAB1A, PPP2CA, SLC26A2, H1-2, HPCAL1, KPNB1, C8B, SH3GL1, YWHAG, RACK1, CD99L2, GPC6, TPI1, ACP1, LRP1, CDH2, SERPINE2, MYADM, RAC1, SLC38A2, AKR1C1, PSMB5, RPL11, F3, NRP1, SH3BGRL3, CCT6A, UBTD1, PSMB3, CLIC4, TIGAR, SERPIND1, VPS28, OGN, BMP1, FERMT2, F11R, C4A, GOLGA7, PRKACB, CHMP1B, ANXA1, ATP6V1E1, SDC2, TMEM106B, C3, CD47, COMP, RRAS, ADAMTS13, PSMB8, VAMP7, GNA11, VAMP5, ANXA5, GNB4, FERMT3, PPIC, RAB7A, IQGAP1, PLXNB2, RHEB, STC2, FMOD, GNAS, CD44, DAG1, H1-4, SERPINF1, RSU1, PSMD11, HLA-A, ARF5, XRCC6, GC, ACTG1, CMTM7, CXADR, GNAI1, ITGA2B, CNTN1, SLC1A5, XPNPEP1, GNAI3, KTN1, RALA, SH3BGRL, CNP, APOE, AMIGO2, MIF, STX4, NRAS, PFN2, HBB, GLIPR2, RP2, STXBP1, GREM1, APOM, VPS29, LANCL1, GSTO1, CAPZB, EHD2, VPS4B, GSTP1, CCT4, THBS1, AHSG, PTK7, NPTN, HSPA1A, MYH9, EHD3, ACTR2, VPS35, VTN, ADH5, TTN, RAB13, ANXA4, PSEN1, HP, ARRDC1, TAX1BP3, TOLLIP, PFKP, SERPINC1, GIPC1, ITGB1, GMFB, EXPH5, WLS, PSMD2, FTH1, RAB14, CD151, AP2S1, S100A6, PRSS23, TMEM47, SOD1, AK1, MDH1, PTX3, CCN1, CMPK1, ACTR3, TSPAN3, S100A11, ACTR1A, STOM, TSG101, MAPK1, CHMP2A, CFL1
Column: ncomms15728-s2.xlsx-All_identified_proteins-Unnamed_2
Caption: Supplementary Data 1Lists of proteins identified in control and senescent cell sEVs

Genes (27): TGFBI, VCAN, MITD1, APOA1, FGB, CFH, FGG, LOXL2, CNTN1, PYGL, STC2, ITGB3, KRT6A, TGFB2, HTRA1, IGLL5, TF, PXDN, LAMC1, HP, FGA, PTX3, CEP55, POSTN, CD5L, HAPLN1, CCDC80
Column: ncomms15728-s2.xlsx-Enriched_in_control-RPE1_exo-Unnamed_2
Caption: Supplementary Data 1Lists of proteins identified in control and senescent cell sEVs

Genes (97): FERMT2, PPP1CB, CAPNS1, HP1BP3, S100A11, MACROH2A1, DNASE1L1, JUP, ITGA7, MYL6, H1-5, CDH2, TGM2, FHL2, RPSA, GNB4, H2AX, FLOT1, ACTN4, S100A16, TKT, ATP2B4, LAMP1, NQO1, CBR1, BAX, S100A13, VAMP7, RAB34, PKP2, FLOT2, MYH9, GNG12, PPP1CA, RHOB, VIM, STX4, RAB13, SCARB2, RTN4, HSPB1, ANXA4, MYOF, ILK, GOLGA7, ANXA6, DAG1, CLTC, CACNA2D1, CYFIP1, H2AZ2, CDC50A, H1-4, ACTR3, RFTN1, VAT1, G6PD, UCHL1, RPS18, MYL12A, ITGA11, GNAI1, PLXNB2, GNA13, CHMP6, PRDX5, PGAM1, VAMP2, NIBAN2, GSTO1, HLA-C, GPRC5A, H1-2, CTNNA1, ARPC2, STUB1, ATP1B1, SH3BGRL3, SNAP23, PLS3, GNAQ, CCNY, ANXA7, PTK7, MVP, BANF1, CTNNB1, ACTN1, PLOD1, ACP2, SLC26A2, FAS, PRDX6, PARK7, TAGLN, RDX, SLC38A2
Column: ncomms15728-s2.xlsx-Enriched_in_DXR-RPE1_exo-Unnamed_2
Caption: Supplementary Data 1Lists of proteins identified in control and senescent cell sEVs

Paper: PMC5467215
